Paper: PMC10821292
Gene lists read by software from the paper's tables and supplementary files (Rummagene). Names were converted to human gene symbols, whatever the organism studied; row order is not kept.

Column: molecules-29-00362.nxml-Table_1-Number
Genes (14): CA1 CA10 CA11 CA12 CA13 CA14 CA2 CA3 CA4 CA5A CA6 CA7 CA8 CA9
